Paper: PMC4079763
Source: Rummagene, which extracts columns of genes from supplementary tables. Genes are given as human symbols even where the study used another organism, and not in the table's order.

Column: nihms571300.nxml--Gene
Caption: were selected for confirmation. In total, 110 unique SNVs were selected for Sanger confirmation (**Table 1**)  Variant informationOBSCNBEAN1SURF1ZNHIT2CACNA1HSHBGAAKCNT1MYLKFGFR1RANBP3TGM6OTOFNDUFS8BCORCACNA1ATCF4SYNE1MECP2FBN3SCML4WWP2AFG3L2MYH6COL20A1SCN5ANPAP1AGTR1MTATP6USP21LMNASLC9A2ATP8A2POLR3ACHRNA7ABCA4C1QTNF5MYH7CACNA1DCOL6A2KDM6AKCNQ3FANCGSLC37A1OPA1GJB2WFS1MYBPC3SCN8ARUNX2RAD21SETXTNXBRETCPT2STAT1ERCC5CNTNAP2APCPTPN11CLN8TSHRG6PDSCN2AZEB2TTNSMCHD1ACVR1ITPR1NDUFA1TBC1D24TBC1D25CHD7RP1CERKLMETKCNJ13PIK3C2GSMG5GOSR2RAPGEF6USH2AAHI1SLC35C1POFUT1GLDCMYOM2MAGEA1ATP7AFAM98BHTR2CPDE6CALDH18A1
Genes (93): LMNA, USP21, SETX, OPA1, COL6A2, GJB2, FBN3, SLC9A2, TSLIG3B, RP1, RANBP3, STAT1, MYOM2, CACNA1H, ZNHIT2, SHB, CERKL, KDM6A, MECP2, MYH6, ATP8A2, KCNJ13, OBSCN, ACVR1, RET, FGFR1, AHI1, KCNT1, ALDH18A1, APC, TCF4, ERCC5, TBC1D24, ATP7A, SURF1, KCNQ3, CACNA1A, GOSR2, NPAP1, RAPGEF6, C1QTNF5, MYH7, ABCA4, CLN8, MYBPC3, POLR3A, MAGEA1, NDUFA1, CACNA1D, TTN, RUNX2, GLDC, MYLK, MT-ATP6, SLC35C1, SMCHD1, CHRNA7, CPT2, TGM6, COL20A1, SCN2A, WFS1, SCN5A, TBC1D25, WWP2, CNTNAP2, USH2A, CHD7, RAD21, PIK3C2G, FANCG, ZEB2, GAA, HTR2C, G6PD, SLC37A1, SCN8A, BCOR, SYNE1, TNXB, AGTR1, PDE6C, ITPR1, MET, PTPN11, AFG3L2, SMG5, OTOF, TSHR, POFUT1, NDUFS8, BEAN1, SCML4
